Paper: PMC11935563
Gene lists read by software from the paper's tables and supplementary files (Rummagene). Names were converted to human gene symbols, whatever the organism studied; row order is not kept.

Column: JAH3-13-e035714-s001.pdf-0-GENE
Genes (14): ACTA2, BAX, CCND2, CDK1, CDKN1A, COL1A1, COL3A1, FAS, GAPDH, KMT5A, NAT10, NPPA, NPPB, TP53
